Gene lists read by software from the paper's tables and supplementary files (Rummagene). Names were converted to human gene symbols, whatever the organism studied; row order is not kept.

Genes (290): BMP6 GDF6 COL8A2 CD93 LRFN4 IL19 COL8A1 MSTN NPPA COL5A1 FGF2 LRRTM1 CD44 THY1 RSPO4 TGM2 COL9A1 DLL1 FTL PPIA COL14A1 CXCL13 ANGPT2 COL7A1 ESAM INHA NECTIN2 CADM1 BMP7 HLA-E WNT7B FN1 PGF RSPO2 WNT3 TGFB1 GDF9 HGF TAFA4 TAX1BP3 CXCL11 BMP2 NTN4 CSPG4 NECTIN3 PSAP FLRT1 NLGN1 DSG2 FGF10 SFTPD PLAU COL27A1 CRTAM MADCAM1 CSF1 SEMA3A WNT5B BMP5 COL6A2 TNFSF9 COL4A6 CHL1 SDC2 PTHLH NRG2 LIF COL9A3 LPAR2 GAS6 SPP1 NRTN CLSTN2 UNC5A COL4A1 CDH7 LPAR1 COL3A1 LAMA3 ADM2 NGF COL17A1 CDH3 AGRN EGF APOA1 COL1A1 ANXA1 SLITRK4 COL26A1 SEMA6D BTC CLSTN3 IGF1 TENM4 PDGFD AREG GJC1 PENK COL4A4 PODXL2 IL15 C5 GDF5 NTF3 LGALS3 SEMA3C CCL21 COL6A6 TGFA CD96 PDGFB COL11A2 SELPLG CD274 PDGFA HLA-F JAG2 SEMA7A PDGFC LAMC1 CDH6 SLITRK5 EFNA2 WNT9B DAG1 FLRT2 IL6 NRG4 TNC MPZL1 FGF1 LPAR3 VEGFD CD47 VEGFC CXCL12 NLGN4Y EFNB1 COL22A1 APLN ENTPD1 TULP1 SEMA6A COL24A1 IL34 PI16 MDK COL1A2 TNFSF11 DSC2 COL19A1 HFE NLGN4X COL15A1 DLL4 JAM3 LRRC4B NLGN3 NECTIN1 CXCL2 APP VCAM1 APLP2 WNT11 COL21A1 TGFB2 JAM2 COL4A2 NRXN3 PTN COL12A1 PVR WNT3A COL13A1 CD55 FGF9 TF LRRTM3 FBN1 GDF7 IL11 ALCAM JAG1 WNT9A CD80 SOSTDC1 NRXN1 DKK1 SLIT1 LAMA2 FGF5 CLSTN1 CNTN1 CDH1 IGFBP3 CLCF1 CEACAM1 COL4A3 RSPO3 CADM3 LRPAP1 ICAM1 AMH NRXN2 PTPRD COL18A1 COL5A3 BDNF COL28A1 CDH2 IL1RAP COL11A1 LRFN5 EFNA5 RARRES2 TAFA1 PYY WNT5A COL6A5 PECAM1 ANGPT1 GJA1 COL5A2 SELE NTN1 EFNB2 BMP8A C1QL1 BMP4 HBEGF WNT2 KITLG TNFSF10 GJA3 FTH1 EFNB3 TNFSF13B VEGFB PTPRS THBS1 GDF11 PTPRC EFNA1 GJA5 SEMA4G CXCL10 CCL7 DLK1 EDN1 WNT2B SEMA4C NELL2 NRG3 CD226 SEMA3F COL6A1 TENM2 NPY REN LGALS9 TNFSF8 FLRT3 SEMA4D NCAM1 THBS2 CD248 RELN SEMA3E LRRTM4 COL6A3 NLGN2 FGF7 LRRC4C TGFB3 CDH5 TENM1 CALCB COL16A1 PRNP SLIT2 PLAUR CD99 DKK2 TENM3 SEMA4A SLITRK6 COL9A2 COL4A5 NRG1
Column: 13073_2026_1738_MOESM2_ESM.xlsx-DATA_9-Unnamed_4

Genes (237): EPHA7 CCR7 PTPRF ADGRB1 PLXNB1 HTR2B NR1H2 CHRM3 EDNRA ROR1 ACKR4 PGR NR1H4 CADM1 APLNR CCR3 NOTCH3 PPARA TNFRSF9 PTGER3 CD6 NOTCH2 CDH5 FLT1 GRIK1 VASN TNFRSF10B EPHB4 CADM4 NR1H3 CDH2 FGFR1 CMKLR1 RORB CD96 BMPR1A UNC5C ADGRL2 CALCR NRXN3 PTGIR BSG IGF1R TNFRSF10A HTR2A KLRG1 LRP5 CXCR4 ALK FPR1 CADM3 SFRP5 ADGRA2 PLXND1 DSC3 DAG1 PDGFRB EPHB1 LGR4 UNC5B ADGRG1 GRM8 NOTCH1 AR ADORA2B HAVCR2 GRM7 PTPRC PVR ERBB3 TGFBR3 GRIA3 CELSR3 RORA EPHA2 GJC1 PLXNA4 UNC5A JAM3 DSG2 CSF1R OPRD1 FLT4 PILRA TEK GPR37 GPER1 EGFR MRC1 GRIA2 NRXN2 GPR143 ADGRE5 AXL AGRN ROBO2 SFRP4 GRM3 PTPRS CD38 PTGER4 GABBR1 LRP8 KIT TNFRSF21 FGFR3 PTH1R DPP4 CD46 ADGRL3 NPY1R CHL1 ROR2 CHRNA7 GRM1 CD74 PTPRZ1 IL1RAPL1 GLG1 TNFRSF11A EPHA5 GJA1 HTR7 GRIA4 EPHB6 OPRM1 SORT1 GPR55 IFNGR1 UNC5D MET CD80 IL6R ADGRG6 LGR6 NRP1 GRIK2 ATP6AP2 ESR1 ESR2 NTRK3 CDH6 HTR2C TMEM219 WIF1 NTRK1 GABBR2 SFRP1 CHRM5 C5AR1 NOTCH4 ACKR3 GRIA1 ADGRE2 ERBB2 LTB4R NTRK2 CYSLTR1 CD36 EPHA4 IL1RAP GJA5 MPZL1 DSCAM ABCA1 GRM4 EPHB3 ROBO3 MERTK CHRM2 ADGRB3 SIRPA HTR1E SORL1 PLXNC1 PTPRD ADORA1 PPARD KDR GJA3 CNR2 PLXNB2 FGFR2 VSIR CDH7 ADGRB2 LRP6 CD72 NRCAM EPHB2 NRXN1 PLAUR TNFRSF10D SCARA5 ERBB4 ESAM TNFRSF11B FRZB PTGER2 CDH3 GRIK3 PPARG THRB HTR4 LGR5 NPR1 NGFR NRP2 EDNRB PTH2R P4HB CD226 GRM5 NECTIN1 SELE TNFRSF13B TFRC ADGRL1 OLR1 CD22 NECTIN2 EPHA3 MCAM TYRO3 EPB41L1 TBXA2R CHRNA1 CMKLR2 ITGAL TNFRSF8 DCC PTGFR VLDLR NECTIN3 ROBO1 TFR2 PDGFRA
Column: 13073_2026_1738_MOESM2_ESM.xlsx-DATA_9-Unnamed_5

Paper: PMC13715161
